Paper: PMC5517520 (part 32 of 64)
Source: Rummagene, which extracts columns of genes from supplementary tables. Genes are given as human symbols even where the study used another organism, and not in the table's order.

Column: 41598_2017_5960_MOESM5_ESM.xlsx-Supplementary_Table_5-Unnamed_238
Caption: (PKSP) search to identify novel putative substrates of these kinases. The resulting search produced 1234**5**  Supplementary Table 5
Genes (689): ZC3H7A, CREB3L2, PRMT1, PTPN18, ERMARD, PLK4, SVEP1, GNAS, ATP9B, DIS3, ITIH5, ARHGEF7, NEMP1, NRXN1, PASD1, CSRP2, KRT73, ANKRD11, UTP20, TET3, RASA3, ENDOU, REXO1, CRISPLD2, CSMD3, CTNND1, CAPRIN2, TOX2, PSG5, SLC26A2, PHKA1, SAXO4, FZD8, TLCD1, PSG3, GRID2, SLC10A4, CTDSPL, ZNF589, ABCE1, LTBP2, CBX7, YES1, NWD1, NIPSNAP3B, PXK, PRRT1, CLASP2, PTPRT, LRBA, ECT2L, SEC22B, REV1, LIN37, NEXN, FAS, EHD3, PAX1, TDRD6, MAIP1, EPHA10, ADAMTS12, GALNT7, BLTP1, IGSF9B, LOXHD1, OLIG1, FLT3, FBN1, RRP9, GSR, KRT7, NFKBIB, VWF, DNMT3A, CSF2RB, CSPG4, IFNGR1, SCIN, MAPK7, PGM5, TUBB8, EMC1, RTL10, ZNF594, RFTN1, WDR88, MUS81, EPHB4, CPNE5, STXBP5L, CEP104, BHLHE23, LMO7, MGRN1, ZDHHC8, NOD1, CHEK1, HIRA, PIP, SETX, ROBO2, MAK, RET, STT3A, RHPN1, NES, ANKHD1, ANKRD17, APOB, CNDP1, DOCK10, DDX6, SVIL, CRX, SUCO, RGS1, LOC102724428, KRT6C, LYST, ZC3H12D, ZFYVE9, ACLY, CHERP, GPR68, SRC, CLSTN2, EYA3, ARFGAP2, MCF2L, RFWD3, RIN2, CILP2, WDR59, ALDH1L2, STPG2, CCDC14, PCCB, PREX2, AMBRA1, DNAAF6, SEMA6C, PADI3, ADAM11, PDGFRB, CILK1, DLG5, SLC9C1, OR13C8, VWA5B2, NT5C2, ADRA1B, SLC1A6, SASH1, NOA1, CANT1, EIF2AK1, ALDH1L1, ATP6V1A, GGCT, NDUFS2, MINK1, LYN, CXCR1, KIF18B, TRIM58, TRUB1, THEMIS2, NOB1, PKMYT1, GALR1, WWC2, PKD1, HUWE1, MYO5C, MEIOSIN, KRT5, ARHGAP11A, ALG9, CMYA5, CEP120, TNFRSF21, NBAS, SCN5A, KNL1, GPR4, PKHD1L1, HNRNPF, ACSS1, TENT4A, RASA2, SLC39A13, NHLRC3, SCN3A, MEOX1, SCN4A, TNR, SMAP2, MOB3C, DYNC1H1, GPR25, HNRNPAB, GLI1, SLC35B3, FOLH1, OXR1, TANC2, DHX9, SP7, OR13C5, TNFRSF11A, PGAP2, COL10A1, SERPIND1, UTS2B, TOP2B, ANKRD31, VTA1, ODF2L, WDR3, AFF2, PTK2, OR13C9, BICD1, CENPI, EML2, USP24, SRM, JMJD1C, SLC5A7, KRT3, MARCO, EPG5, FUS, ESRP1, RNF39, ERBB4, HNRNPA1L2, HOXA1, TNRC18, DPP4, NUDT17, PLEKHG1, REL, FREM2, CACNA2D2, IFT122, RBCK1, PKD1L2, MAP3K3, SRRT, SSTR1, NIPSNAP3A, SUSD4, FN1, ALS2, MMS22L, MAP3K14, MAPKBP1, OXCT2, KRT80, CAPN1, CAPN13, PRKG2, FMO5, KRT2, NPNT, PARP8, WHRN, CIMAP1B, IQGAP1, BICRA, MTERF1, ANKRD26, NLRP4, CSRP1, LCAT, GPX4, DOCK5, IQGAP2, KCNA3, DBX1, PAPOLB, KRT76, ADAMTS5, CACUL1, TRIOBP, PHF2, CDK5RAP2, ADGRV1, OR2S2, GHR, FLNB, ENO1, MANEA, TMEM132E, EPS15L1, CDK5RAP3, RPL11, SLC45A2, PDZRN4, SMAD1, WBP1, ISY1, FLNA, NAALAD2, MED15, PLXNB1, FYN, FCRLB, CCR9, CEMIP, NUP37, PEF1, KRT12, LIMK1, MKNK2, FNDC3A, CPEB1, HMGB4, C4B, DPP9, ADGRG7, ITGB1BP1, EHD1, OBSCN, GTF2IRD1, NCAPH2, MYCBP2, SLC35D2, RB1, SRSF12, PTPN13, PTPRA, DCAF4L1, PRRG1, TEKTIP1, CPNE8, C14orf93, MAPK1, CASKIN2, MEPE, NRXN3, SAMD5, GYS2, CRTAC1, NCK2, CAV1, PGD, MTCL2, TECPR2, ROM1, DVL3, NCOA3, ADAM17, EIF2AK2, HNRNPA0, PANX3, OLFML1, MOB3A, DPY19L4, COL4A4, NUDT9, POLR1E, PTPRO, PI4KA, AGPS, ARID1B, ZDHHC5, C4B_2, RABGAP1L, ARHGAP23, ESR1, NPBWR2, GBF1, TPCN1, SCAF11, LRPPRC, MOB3B, CYP27A1, FRYL, TUBB3, PACC1, PIP5K1A, FXR2, SSTR5, SCNN1B, WIPI2, COL6A5, LRP1, ANKRD13A, C17orf58, ENGASE, CD2BP2, TRIM56, LCK, KRT6A, KLK8, NAV2, CPT1A, KIF13B, MAGI1, KCNQ1, UNC5D, RICTOR, ELOC, RBM10, MTPN, KRTAP22-2, PHYHIPL, KLF4, UBXN8, KRT10, REEP3, WRAP73, ADAMTSL1, OCSTAMP, LRP12, DDX54, HCK, HNRNPK, SMPDL3A, PER3, ZNF608, C4A, RTL9, ATP11A, GMPPB, CEP97, TBC1D30, GRK1, GYS1, NDNF, IRS2, ZNF395, ENOSF1, ELF3, SSTR4, BAZ1A, RFX4, P4HB, PON1, SLC35F1, TCF3, PACS2, CASZ1, MAGEC1, TRAF3, DCHS2, ZFP69, CFAP221, PKD1L1, AASS, FOXA3, THOC5, KRT19, CPNE9, HNRNPA2B1, RAD52, PIP5K1C, ENPP4, CFAP52, TPP2, COL6A6, GRID1, TAB3, EMC4, EFCAB10, CFAP46, TTN, ZNF768, FRMPD1, ENTPD4, ABCA12, POLD2, NOP58, TRPC1, RUSC1, ZBTB48, SNRPF, AIFM1, DNMT3B, KAT14, TBL1X, ADAMTS10, OPLAH, HSPG2, PHYHIP, KRT4, ROBO1, RSPH4A, SCP2, SMARCA4, CPAP, KRT27, HNRNPA1, JADE1, RBM14, NAALADL2, KRTAP20-2, PLEKHA6, VPS13D, SETD1B, PER2, SCX, NAPA, MYO1D, TSPAN11, NPR1, CHCHD3, MILR1, ATR, NOTCH1, GATAD2B, LARP1, MSH3, SCAF1, DAB1, FIGN, SHANK1, CTSZ, NRXN2, EEF2K, BCKDHA, PRXL2B, TOP2A, BRD3OS, PRDX4, AHCY, CEP350, MT-ND6, LRIT3, TASOR, ZSCAN21, FIGNL2, ADAMTS14, FRMPD4, BCLAF3, KRT72, TOM1L1, ING4, APLF, ADCY1, CLNK, SLC75A1, MCCC2, CIT, OXSM, TBL1Y, ARFIP2, HECTD4, ZDBF2, ZAN, KRT75, EML5, PPIL2, NEK8, HEY2, SSTR3, DST, KALRN, STRN3, SUCLA2, ANKRD61, PAPOLG, TRIM37, SVOP, ADAM20, PGLYRP2, PIBF1, HTRA2, ULK3, GOLGA5, QTRT2, NRN1L, R3HDM4, B3GALNT2, NUMA1, MAF1, GRK2, MAPT, HDAC11, CLUL1, SLC12A7, MMAA, MAPRE2, CLDN23, ARHGEF10, KRT6B, SCN8A, CEBPB, NFKB1, IL16, IRS4, PSMC1, FRAS1, BSN, ANK2, SLC39A7, CC2D2A, RTN1, LIMK2, LMBRD2, MAP3K5, ATP10D, AREG, SNRNP70, TCF4, PHF1, KRT77, STAT4, KCNE5, DCHS1, CCR8, PRKG1, LATS2, PLXNA3, SCN11A, KATNIP, GLS, SMARCA5, OR2I1, CDC40, CALN1, TBX22, MAP4K4, COL19A1, CARS1, PACS1, NEDD1, SIK1, ARHGEF4, SLFNL1, ARFGAP3, MED1, CXCR2, OR13C2, ATXN2, DCAF10, SCAMP3, GPR15, ELAPOR2, ISG15, HEPHL1, ANAPC1, NAA11, EPHB3, USP32, FRY, NECTIN4, MAN2A2, DPP8, RUBCN, MCCC1, OR2Y1, EPHB1, AOC2, FZD10, DYNLT2, SMG6, TMPRSS11E, MMS19, IRS1, SKIC8, AASDH, MKNK1, TMPO, WDR7, TLR5, TNK2, CDH16, SLC60A1, TBL1XR1, USH2A, ATP13A3, SLC29A2, TRAFD1, TMC5, IL36G, AKT2, NHSL1, PHF8, GALNT13, ALOX15, CNTNAP5, SPDL1, PSG4, PON2, GDF9

Column: 41598_2017_5960_MOESM5_ESM.xlsx-Supplementary_Table_5-Unnamed_243
Caption: (PKSP) search to identify novel putative substrates of these kinases. The resulting search produced 1234**5**  Supplementary Table 5
Genes (62): AVPR2, MUC16, ZNF385C, NUP54, SPATA31D4, TAOK2, TCOF1, CSTF2, MUC17, TAOK3, PARVA, PRKCI, SPATA31D1, HCFC1, NEBL, PKN2, CDH23, SPDYC, AKT1, TBX18, RPS6KA1, PDPK1, CD177, WNK1, FRY, FCHSD2, IL31RA, KSR2, LARP7, NPHP4, IFRD2, PRR36, SGK2, TAOK1, AKT2, SPATA31D3, PKN1, SCN10A, RPS6KB2, MAGI2, DLC1, PIGN, SGK3, HDX, MTERF4, JMJD8, PRKCD, BRAF, HJURP, ARHGEF38, FHOD1, AKT3, HOXA1, PRKCZ, SLC30A3, SGK1, PKN3, RPS6KB1, GOLGA3, SPTY2D1, ARHGAP27, GRIA3

Column: 41598_2017_5960_MOESM5_ESM.xlsx-Supplementary_Table_5-Unnamed_244
Caption: (PKSP) search to identify novel putative substrates of these kinases. The resulting search produced 1234**5**  Supplementary Table 5
Genes (12): LINS1, CEP72, PRKCA, EIF2S1, NEDD4, EIF2AK3, ANKHD1, RAB11FIP3, STARD9, GAD1, DNAH9, RAB3IP

Column: 41598_2017_5960_MOESM5_ESM.xlsx-Supplementary_Table_5-Unnamed_247
Caption: (PKSP) search to identify novel putative substrates of these kinases. The resulting search produced 1234**5**  Supplementary Table 5
Genes (2003): PCSK9, FBLIM1, MTA1, CTTNBP2NL, ITGAD, ZNF496, CDK17, TBL1XR1, HS3ST3B1, SUPT20HL2, ZNF627, SLC45A2, SLC41A1, SLC9B1, PI4KA, SCN8A, PYGM, NLRP9, RHOA, BEST4, RTL3, PRRC2B, KCTD16, UBXN1, CCDC158, RAB5C, MAP2K5, YEATS2, MICA, CREB3L3, ANKRD36, R3HDM1, AJM1, POM121C, MKNK2, DOT1L, MYT1, SH3GL1, BPIFB1, CDKN2AIP, DPP10, KRT74, DNAJB7, NOS2, PPIP5K1, STX19, WNK2, ZC3H4, POU4F3, ECT2, NRIP3, CCNI, PCDHB6, KIF6, PHKG1, SETD1B, LEO1, IFNAR1, FBXO9, INTS6L, FAM194C, XIRP1, PPFIA1, SSR2, NPY4R, MAEA, CLIP1, ZBTB21, FAT2, KRT86, MAP2K3, LMNB1, KLB, VN1R4, KANSL1L, LVRN, CFAP57, CCDC86, MTMR11, CDK15, NUDT21, IKBKG, P2RY4, ZNF878, RYR1, RNF31, CRYZ, ABCD1, NFATC3, SDF2, RBM15B, MAP7, TASOR, RNF149, RGSL1, LY75, ZNF233, ZNF222, MYO1C, PATL2, PMS2, DOP1A, PLXNA4, ARRDC3, SORCS2, MAGEF1, KIAA1210, PCARE, S100PBP, TOPBP1, SFRP1, ASXL1, RFX6, TLE2, DNAJC10, TDRD5, STMN3, SPTA1, TNS3, JKAMP, TMCO6, CPA4, EEIG1, KIF3C, COBL, CXorf66, CAPN7, DIDO1, GRAP, STK36, ITGA11, ABCA7, CYB561D1, DHX38, CATSPER4, SNX5, PCDHA5, ASAP1, PSMC2, DYNC2I1, SLC30A1, SCN1A, OR7G3, SIRT7, TECR, GLCE, FARSB, LIG4, CEP131, RNF135, MAP4K3, HJV, WDR59, DACT3, DVL3, HNF1B, EEFSEC, RAPGEF1, DOP1B, KLC1, PRAMEF10, CCDC57, MBOAT1, LAMB3, ZNF506, CDK18, AKAP3, UNC13A, ABCC12, ITGAE, PIWIL1, SPTBN1, ARHGAP12, TALDO1, KRT83, VPS13B, BRPF1, KRCC1, ARRB2, NFRKB, ANKRD24, POLE, F12, MEI1, COG1, DPM1, PALB2, FZD3, GOLIM4, OR10K1, SEC31B, NBEAL1, PCDHB1, CCDC28A, SETD1A, CHFR, PSMG1, ALDH18A1, P4HTM, WDR33, NCKAP5L, PTPRQ, SPRED2, LRBA, CACNA1H, TAPT1, EPS15, GOLGA5, ZNF844, MAGED4B, ZCCHC2, PDZD2, EIF4G3, TRPC4AP, TUBGCP4, MAN2B1, TLN2, ANKRD52, ALDOA, DMXL1, NALCN, MYLK2, SELENOO, TSPYL6, EMSY, XIRP2, SHPRH, CDC42BPB, FAM47B, RABL3, TXNIP, IFI27L2, BTBD3, CABLES1, DBT, ERC2, IFT80, TRIM77, MAP3K7, PKHD1L1, NSUN4, MYO3B, TSC22D1, PKD1L1, RP1, TMEM63A, FNIP2, MORF4L2, NLRP1, SH3YL1, SCN3A, ARHGEF17, KRTAP1-1, GOLGA8T, NEO1, FAM153A, AKAP13, BSN, COL17A1, THOP1, RBM6, BPTF, GPR75-ASB3, KXD1, BTG1, MXRA7, PHKA1, EPHB4, KRT24, FAM53C, FCRL4, PROSER2, TTC3, AFF1, KRT19, OSGIN2, TPCN1, WASHC2C, AQP7, EEF2K, HMX3, CD300C, MRPL50, KIF26A, DNAH9, SF3A2, HMMR, RYR3, CTC1, SCGN, DRD1, ATP11A, ITGB5, LHPP, COL11A1, CTPS1, TBX3, ALDOC, RPGRIP1, AXIN2, KIF22, DNAH2, MRS2, ARHGAP4, TMEM201, PLLP, RAVER1, GAREM2, ANK1, HES6, PKD1L3, NRGN, CLCC1, ZFAND4, KRT8, CEP350, TNIP3, SDR16C5, AHNAK, INTS9, SIAH1, OR10K2, TMPRSS9, SRSF5, ELAPOR2, INHBA, ADGRG7, OTUD7B, UBR4, SLC16A1, PASD1, PGM3, OIT3, NCOR2, POM121L2, ODF2, SLC46A3, SLC28A1, NRK, ZNF609, CCDC171, ERC1, TEAD3, TWF1, LBR, FBXO41, FAM47C, FGB, CEP120, SETD2, SNX32, ENDOD1, SLTM, POTEI, TEAD2, CLSTN1, RPA1, NBPF11, RARS2, CDC14B, EYA4, BAZ2B, PARP6, PTPRN2, PRPF31, STK10, APLNR, NCKAP5, C19orf53, ZZZ3, ABO, COL6A3, CPEB1, CPLANE1, CASKIN1, CCDC141, DEDD2, TIE1, ISCU, DNAAF5, LMBR1L, KDR, C5orf15, ZNF512B, CHEK2, PRSS53, MAGEA1, NAAA, CNGA1, TM7SF3, UTP23, CDYL2, COG4, TEX101, KALRN, FBXO6, PTPDC1, BHMT2, ATF3, ASH1L, TJP2, ETS2, BAG6, HFE, RYR2, SFT2D2, CLGN, TMEM132D, SLC41A2, ZCCHC14, LAD1, TEP1, WDR43, PODXL, HECTD4, UNC13B, ZFP62, SIDT1, FGD2, OR4N4, C20orf204, GET4, HSPG2, VPS51, MYCBP2, NME1-NME2, HNRNPCL4, IVD, TBL1X, WWC1, EZR, SMPD4, SUSD1, NFAT5, HDAC10, MYO9A, PMS1, KLK7, HBS1L, LOC400499, SLC30A2, ZNF124, SLC12A2, FRAS1, EPB41L4B, CCDC92, PPRC1, STAG1, PFKP, HMGXB3, CROCC2, ANKHD1-EIF4EBP3, RUSC2, TRAK1, C1orf141, KANK4, ANKRD36B, ABHD15, CDC42EP3, RGS12, PCDHB8, HDAC7, LRRC4, SHROOM2, PHKA2, ZBTB12, FAM47A, ATP2B2, UBN1, VPS13D, PRRT2, ADGRG2, WIZ, C3orf18, SMG6, BRD1, IPO11, AKT1S1, INAVA, NBPF8, MYO18B, TBC1D10B, TBR1, ZNF587B, LRP4, CELSR2, PGD, COL25A1, PALD1, SH3KBP1, DDAH1, SLC30A3, HMX2, DCP1B, MYO5C, SPN, NEDD4, POLR2F, KIF1A, KNSTRN, SPAG9, MXRA5, GCNA, OXSR1, SACK1D, DOCK7, LCORL, CYP11B2, UIMC1, HNF4G, CCDC13, FASN, CTPS2, APBB1, TCEA2, TRIM16, DENND5A, MAP1S, AVP, ATXN7L2, ARFGEF3, FTCD, BABAM1, CD163, ASAH2, SHANK2, METTL14, CDC42BPG, CNNM4, ZNF395, AFM, GPR20, PCDHB2, BRAT1, SIN3B, C18orf63, OR2M2, FOXK2, RHBG, PCDHA6, FILIP1, COX7B2, CDH20, DLGAP2, FHOD3, RAB3IL1, GM2A, SHROOM4, PGA3, TEAD1, USP9X, MAMLD1, ZNF670, SNX7, POLR2B, ADGRB1, PHLPP1, IFI6, CCDC14, TNRC6C, DIP2B, DKK2, OR1Q1, NEK5, USP5, ITCH, CCDC180, DEAF1, PRSS36, SPEG, HNF1A, MUC6, POTEH, COL14A1, RALGAPA1, MROH8, PARPBP, NUDCD3, MAML2, EIF4B, HNRNPCL2, ZNF230, TNN, MT-ND1, CCDC157, TSKS, TAF1C, MARK2, ATP10B, SLC49A3, TDRD9, PTPN13, ZMYM1, CDH5, ADGRL4, ZMYND8, RMI1, GRIA4, TMCO4, ARPC2, BHMT, FRMD3, NEIL3, SRGAP3, MEPCE, COPB1, TEX2, KTN1, CYB5R3, AKAP6, AGBL5, DLGAP1, FLRT2, SLC60A2, SLC25A14, SOX1, GADL1, SACS, MICALL1, DKK3, KLHL17, PCOLCE2, LIMCH1, CREBZF, FLG2, METTL25B, GEM, CILP2, FOXN3, MED22, LRCH2, RIMS2, APOL4, USP2, SYNJ1, WDFY3, HELLS, DLG1, CDH24, HLA-C, SLC25A30, KATNB1, SPEN, AKAP9, CPNE2, GMEB2, PTPN20, ATR, TMC4, LMO7, GRIN2D, CHD5, ATP13A1, GATB, HK3, TPO, TTLL1, NUP214, ALDOB, STX1A, GAN, SKOR1, CCSAP, NOC3L, TOR1AIP1, MACF1, SBNO2, AOAH, SH3BP4, ALDH1L1, CHST1, PRPF4, EBF3, LYRM7, INTS6, HELZ, SRPRA, MSANTD3, PHTF2, BCORL1, HMGA1, MAGEE1, STXBP4, BDP1, RBM27, CFAP54, RSPH10B, DNTTIP2, AIFM2, SPO11, XKR5, IL11, BRCA1, SELENOF, SUPT6H, ZNF155, P2RX1, ARHGAP21, ADGRD2, TTK, TMCC1, KLHL31, LAMB1, TNKS2, VPS45, CLPP, SORCS1, ZNF285, PCDHA2, CMYA5, KRTAP16-1, MYH11, JMJD1C, F8, COQ8B, CCDC60, KSR2, HRH2, ASXL2, MAPK11, GRIN3A, SLC44A2, HDC, SYNRG, MRGPRF, KCNT1, MARK1, TEX28, ECI2, SBNO1, RAB17, EPX, CWF19L1, MTCH1, ARHGAP9, SFPQ, FCGBP, KANK3, CABP4, ZC3HAV1, GRINA, USP42, MRPL3, SLC28A2, SCN5A, SQLE, MYNN, PFKL, ARFGEF1, CIRSR, PCDHB4, DCXR, CEP78, POR, CDC14A, RTN4, PFKFB1, NRG1, RNF6, EPRS1, PPDPF, DRD5, PCDHB14, STAC3, PLCG2, LRCH3, VEPH1, ANAPC4, PDGFRA, HNRNPCL1, ZAN, STARD13, RAD51AP2, MUC5B, ZC3H13, KIF17, MAN2B2, OBSCN, RAB11FIP1, LDHC, RPS10, CYP24A1, TIMM17B, AMTN, TAF1, CD36, PCDHB3, ALDH1L2, MED12L, CPAMD8, MROH2A, CCM2, GAS2L3, WNT7B, ARID5B, ZNF644, IL34, SPAG1, TMF1, SLC10A3, PLA2G4F, STARD9, AGFG2, ZNF638, GOLGA8K, ABCA1, CFAP119, PTCD2, DCUN1D4, SMPD3, PSG9, ILF3, MROH7, MAP3K19, TMEM53, ASB1, MAVS, PCDHGA2, PRAMEF17, SH3RF3, ZNF786, KMT2A, ZC3H7A, FAM222A, GAP43, LEMD3, SLC17A8, PTPRB, PCDHGA4, DNAJC18, CIMIP4, ACOT8, PIMREG, LRRK2, ROBO3, BORCS6, KLF7, TSLP, ALG11, CHTF8, LEMD2, TXNL4B, DDX4, DENND4C, OTOP1, WDR90, BOD1L1, POM121, ZNF234, VN1R2, ANK3, SLC12A9, DTWD2, DCAF6, SNRNP200, PRAMEF33, CACNA1G, CEP57L1, CBL, CCDC27, ZNF587, METTL15, TNS2, MUC12, ABCC9, SON, CHPF2, TMEM265, RBM14, ZNF106, CNTNAP4, PATJ, TKT, SREBF2, SH3PXD2B, VPS13C, KLHDC7B, KLF15, PSTPIP1, C1orf116, DOCK10, RBM10, BRD9, NOTCH2, CCDC78, GJA1, ZNF225, TRMT5, MAP3K2, TAF1L, EI24, TNIP1, FBRS, AKNAD1, KHDC4, CKMT2, SLC17A7, ZC3H12C, SLC52A3, ZNF598, MEP1B, PIP4K2A, GP2, NAP1L2, XPO6, TRMT13, SLC4A4, KIF16B, LRRC10B, PPP2R1B, TEX12, TASP1, PROX2, TRIM39, GPR61, QRICH2, SYDE1, MOV10, SYNGAP1, PCDHGA6, BTN2A1, ZNF354A, CUL7, MAP9, COL5A1, GSTT2B, TMEM39B, BRWD3, TTLL11, SHC2, NR4A1, NAV1, SUGP2, B3GNT6, ITGA10, KRTAP1-3, YOD1, RAB11FIP3, POTEM, RBBP6, BRWD1, FOXP4, SCFD1, SERPINA12, TFE3, ZNF827, RBM4, PCDHA11, ZNF433, ZBTB5, SEC24B, HGF, NLRP12, CCDC22, TAS2R8, HSFX1, MGA, CCT8, UBE3C, MPO, SCYL1, ELF3, KIAA1328, ZIC5, AHNAK2, ZNF541, RIMBP2, MTMR14, EXOC3L1, NCKAP1, PCDHB13, NME1, TMX1, ABR, PPIP5K2, TTF1, MED20, COP1, TRAP1, CFAP97, HDAC9, MYPN, RASGEF1A, OR7A5, RGS22, PCDHA4, BMP2K, MUC19, DBN1, DNAH6, IL18BP, ADRB1, ADNP, SLC41A3, CIT, PYCR1, FMN1, EEA1, OAZ1, SMC6, DDTL, KIZ, CFL1, PEPD, ADGRL1, SLC4A3, APC, DNAH8, CSGALNACT2, TNC, EXOC5, TIMELESS, KDM3B, CDKAL1, OR9G4, PIK3C2A, HNRNPUL2, PAFAH1B1, DLX5, ZBED4, ZNF136, CDC42EP4, NDUFS4, CNTN4, SCN10A, TTBK2, GBX1, SPATA1, SMCO3, MDN1, PSMB5, PRKACB, POTEG, LNX1, MAGEB4, QKI, BLTP3B, GNE, PCDH12, PARG, PLEKHA7, ATG4D, WDR47, SAXO6, ZC3H3, ZC3H11B, DSE, CASKIN2, CMTM1, DIRAS2, BSCL2, AHSA1, PJVK, MRTFA, RAB11A, POTEF, SLBP, DES, PLCH2, TRPV1, RUSC1, MLST8, DLG5, IFT74, PIGN, USP34, KIAA1755, SNX17, ZNF705G, PCDHB12, ATM, TAB2, NAV2, ATP7B, KHNYN, CYP11B1, PRCP, DDN, KIFC2, SAMD9L, NELFE, WASHC1, HNRNPA3, AIFM1, PCDHB16, TBX5, DNAJC6, DIPK1C, ADAM10, ZNF227, PKP2, ATXN7, AMIGO2, DDX10, MKI67, CLBA1, CGN, CAMSAP1, ANKIB1, PEX26, KNTC1, PCLO, SAP130, RAB5A, SCARB2, TMEM253, ZC3H11A, COL5A2, WASHC2A, SLC25A24, CNR2, SCAPER, NES, RHAG, PRUNE2, HERPUD2, SPTB, ARMC5, GAL3ST4, RIN3, SYNPR, TNMD, POLR2H, LRRC37A3, SLC16A8, PSMG2, ARHGAP30, NAV3, PGA4, CD33, SPTBN2, UBTF, SEMA7A, MIER2, RIPK3, CRYBG2, MBL2, EML1, RIOX1, CHD4, PLA2G4A, CCNT2, LYSMD1, ATXN1, SASH1, ADGRF1, SLC5A7, NNT, GLI3, GLI2, PHACTR4, LRRC27, MRTFB, GPR158, KIAA1614, HERC1, DNM2, LIM2, PIK3CG, MTG1, ZFAND5, C8orf82, CHD8, CRTC2, PLIN2, ANKRD65, AK7, TNNC2, AGRN, STXBP2, NUBP2, FREM3, RBM43, LGR5, CEP83, NLGN3, EXOC4, GPX5, SLC8A1, ZNF625, TRIM50, SLC18A1, CLDN11, METTL18, ZNF669, HOOK1, SEC16A, GOLGA8J, CPOX, CRTC3, DZIP3, MIIP, ANK2, TNS1, CNTRL, EFCAB12, XG, DNER, HOXD11, GLI1, RGS11, CLIP2, PPP6R3, CGRRF1, PCF11, RNF157, SZT2, AMT, MAP7D3, SAMD11, PLCG1, MCMBP, DPP8, PLAG1, ZNF223, RRP15, ZBP1, UNKL, RGS9BP, CDH18, DCC, FLOT1, ARHGEF11, MFN1, PGAP2, NSRP1, CD44, PRKACG, HYDIN, BCL11A, SLC39A7, WASHC5, RNF214, LRIG2, WAC, KDM2A, ZNF229, ZGRF1, CHD3, PLXNC1, FZD1, TIAM2, GATAD2B, RAB5B, PKP3, AFF3, HIPK1, KCTD17, CENPE, RSL1D1, EIF4G1, CLINT1, LRRC45, RAD54L2, PHKG2, ZNF445, GPR12, C4orf50, MUC17, C19orf47, BGLAP, PCDHGA3, TAF1A, ALPK2, TENM3, PIKFYVE, ERMAP, RIPOR1, ANKRD17, DSCAML1, SETBP1, POTED, FANCD2, ZFHX3, TNNT3, MKS1, GLRX2, TLK1, ANKRD28, ADGRV1, ARID1A, ITIH4, SEMA4C, UBAP2, DOCK6, ARHGAP25, IL13RA1, VCX3A, PCNX1, SYNE3, C2CD2, PGLYRP2, UACA, PCDHB5, RPL28, KIF25, KCNH2, ANKRD27, NOC4L, RP1L1, LRRC31, PCDHA3, SMIM8, ARHGAP15, IFI44L, PALLD, DDB1, ATP23, CFAP61, MYH14, FRMPD2, PKM, ADAM22, EPB41L1, TTC6, EIF2S1, CDK16, TRIOBP, ATP9A, NDUFAF5, ATP13A3, NUDT3, LMNTD2, EDRF1, UBXN4, PHF2, MICB, TPR, MMS22L, CEP295, CEP126, SP2, SIPA1L3, TANC2, SP140L, MUTYH, AKAP4, RABIF, APBB2, AOPEP, CLTCL1, GATAD2A, NCAPD3, PYGB, TET3, JAKMIP3, ABL2, DNAH17, POC1A, OTUB1, SPEF2, TYK2, MLC1, CDH9, OR10D3, ABHD1, ETF1, PRSS23, MINPP1, RBM26, NOL11, DSP, BRS3, NCOA6, PLEKHM1, CHRAC1, PINK1, MARF1, PCDHB11, RPL23, ATXN3, RSF1, PHF7, SUB1, RICTOR, CPD, AMIGO3, TECPR2, GRIK4, PDE4D, ZNF251, ARHGEF25, COLGALT2, TMEM131, ACAP2, BLM, ASMT, TBCB, MRPL47, TRAPPC12, SNAPC4, DNAH14, PIR, SPHKAP, ATP1A1, GRM8, ARPC1B, KIAA1586, CLEC12B, HEY1, GJA9, PIANP, NDST1, ATOX1, PRDM15, ATP2C2, ULK3, PRSS16, TVP23A, BTBD7, UTRN, TASOR2, ALG12, LMX1A, ATAD2, ZNF93, SIRPA, RADX, NUS1, DIAPH1, COQ8A, DNAJB1, HSFY1, DCLK1, DPEP3, CLTC, ITIH6, RECQL4, NDNF, MYBPH, NKTR, PKD1L2, NUMA1, VAV2, SUPT3H, NHSL3, MTNAP1, TPMT, CPA6, DIP2C, EOMES, MTCL2, HTT, CALD1, HIBCH, OR52A1, TMEM67, SCN9A, IL12RB1, MTFR1, MON1B, RFXANK, CPN1, SRPK2, FRMD4B, MYO18A, SERPINB9, CRAMP1, MYO10, NUFIP2, IWS1, GRIP2, FAM184A, ZFHX2, N4BP3, HNRNPU, IGSF10, PRPS2, SPTY2D1, RAG2, RNF13, EXD2, LRRC49, LCN1, PGF, RMDN2, HEBP2, POLR3B, SMG8, WNT4, MON1A, PC, CHTF18, SCLT1, USP9Y, RING1, DIP2A, MAPT, PLK5, DOCK9, POLDIP3, CCNDBP1, SLFN5, MED4, ARFGEF2, TTI1, CFAP46, EVPL, OR5T2, NUDT17, GOLGA8H, SLC25A35, PCDHA7, ZXDC, XPO1, SLC12A5, TEAD4, NEDD9, AHI1, ALPP, TFAP2D, RHNO1, ARHGEF26, HDAC5, PCDHB9, SFR1, SUPT5H, EBF2, C2CD3, CRTAC1, URB2, SQOR, DIRAS1, ACACA, HPS5, BORA, ENTREP1, DST, REV3L, FANCM, SLC18B1, PEAK1, WDR77, CEP164, GTF2E1, CAPRIN2, MUSK, MST1R, DDT, PCDHB7, ARHGEF2, TOM1, SMARCAD1, DNAJC11, ZNF462, ZNF814, DHDH, ARPC1A, VENTX, PEG3, TNFRSF10D, BBS10, OVCH2, SLA, PTP4A1, UBASH3B, YTHDC1, PCDHA13, RAD18, PRKAG3, TG, C11orf16, KDM5A, DGKD, NIN, KRT81, CCDC102B, TBX15, ALS2CL, KIF13B, ANKHD1, TECRL, RIF1, PYGL, SLC35C1, OPA1, PARD6B, DNAJC9, SOX2, EMX1, NRL, EXOC7, FRMPD3, MAGED4, TSNAXIP1, FIGNL1, PCDH8, NBPF12, CCDC68, PCDHGA5, POTEJ, HEATR5A, FGD3, AKAP12, IRS1, SSC5D, ASIC1, RPL27, SLC17A1, PCDHAC1, ZNF711, ADGRG6, CIMAP2, HGSNAT, RBM15, SLC5A12, TMEM200A, OR7G2, CKAP5, SANBR, ARHGEF1, ZNF512, CCDC32, TCF7L1, ZMYND15, EFCAB8, SRRM5, ZNF791, RUBCNL, FAM161B, SLC17A6, TGM1, CMAS, SLC14A2, KIAA1549, BAG2, GRID2, OR1L1, MYO1G, KRT1, HS3ST3A1, PHACTR2, FLT4, ADAMTS19, POU2F2, RASIP1, PDZD11, ATP2B1, BAG1, ALPG, CAD, OR10V1, RHBDF2, CASZ1, KRT72, SLC26A4, TM9SF3, LYST, PLCE1, RORB, ASCC3, MPDZ, TMEM106C, SSH3, ALDH1A3, MYH10, GOLGB1, AFTPH, HEATR3, PLCL2, COX6A1, GRSF1, MSANTD2, MFF, ACTN3, KIF3B, SYNE1, CD2, TOE1, OR52B4, NFKBIZ, MAST2, TMTC3, UBE2E1, FRYL, GIPC2, CFAP300, RPL10, DCHS1, SOWAHB, ROBO4, LATS1, TNNC1, HOXC11, SHC1, RPRD2, CEP162, FMO1, ZBTB25, POLB, NSUN6, RTN3, MAN1B1, EEPD1, DGKZ, MUC16, MYRFL, PLCB1, MTSS2, INPP4B, SHROOM1, KRT75, SH3BP1, IGF2R, UGGT1, SCN2A, TJP1, ASAH2B, CASP10, SLC68A1, SWSAP1, SVIL, NLGN4X, POC5, RHPN2, CSGALNACT1, HTR6, HNRNPCL3, ZMIZ1, PAXBP1, C12orf56, SUPT20H, SFSWAP, NCAM1, ASPSCR1, GMPPB, HAUS1, RBBP8NL, TAGAP, NOBOX, CUL9, GLYATL1, MYOCD, PCM1, NLGN1, SLC22A23, DHX57, CCNL1, SORCS3, KRT85, PPP1R12A, ARHGAP29, SPMAP2, COX18, WDR72, LETMD1, STMN2, PYCR2, GUK1, OR4A5, ZFYVE9, PLA2G4D, JHY, CCDC170, ZNF469, SYCN, HMCN1, OVOL2, ZNF532, HCN3, CREBBP, CDSN, COL20A1, NEK2, MROH5, LRP1B, PLAAT5, ZNF76, IFT81, BIRC6, CHMP2B, PSIP1, MAPK14, ZNF221, SGPL1, SRCIN1, VWA8, GSTT2, MUC13, TTN, ADAMTSL5, PDE1C, TAS2R9, BAP1, METTL5, PKD2L2, SHROOM3, SLC25A23, NADSYN1, TGFBR2, RAPGEF5, SLC23A3, BRD4, DNAH11, PI4KB, C18orf54, KRT2, MED19, ZBTB48, GUCY2F, CCDC7, NRP1, SATB1, GOLGA4, ITIH5, TRIO, ST3GAL4, TTC28, PAK4, MAGI3, ZPLD1, SH3D19, CIAPIN1, TRIM39-RPP21, SLC16A12, SH2D5, DENND4B, GRM2, ZNF417, TRPS1, UBE2D3, WWC2, SLC35F5, ANKRD12, FLG, ROBO1, LRRC1, ZNF527, CACNA1E, GSG1, MAP3K5, LLPH, SRRM1, PDE10A, HUS1B, PLEKHH1, CHRNB1, RRP12, CARD6, EPS8, CLEC19A, SLCO6A1, PSMA4, SPINK4, PCSK6, SLC16A9, ATP7A, PDHA1, PDS5A, MISP, UHRF1, C15orf62, NLRP3, CPAP, PARN, STK24, TBX21, STAG3, NLGN4Y, LRRD1, SYNE2, LRRCC1, GTF2H1, PCDHGA8, APPL1, ITM2C, BTAF1, DHX37, ABCD3, ROBO2, KIF24, ARHGAP20, AKAP1, TRIM24, CRYBG3, FLNC, MCF2L, PRKD3, HMCN2, ARHGEF33, TECTA, USP22, RPTOR, RPUSD3, ITPR3, ELMO1, HORMAD1, MRPS31, CBLN4, TSC2, SLC4A7, AKAP8L, KLHL1, PIK3CB, WDHD1, TNRC6B, MYH9, PNISR, APBB3, RSPH10B2, NELL1, COPG1, RIMS1, ORC2, NDUFA3, ZNF614, GGTA1, AP5Z1, DCDC1, CLEC14A, TET1, GRM1, SCN4A, CPNE7, ASB3, MROH2B, ARMC8, SLC8A3, KRTAP1-5, FKTN, TBL1Y, CHRNB2, CACNA1A, PGA5, HLA-B, ACSL6, LSM14B, ATG9A, CROCC, NHS, SLC7A9, KDM4A, GOLGA2, MYOM1, RGL2, TC2N, MYO1B, MALRD1, PKD1, WT1, ZNF354B, SMCR8, PXN, HTR4, TSPOAP1, SMYD4, NOP56, HLA-A, STK31, PPP4R4, EFR3B, NPNT, SLC25A19, SPARCL1, ZMYM5, SPTBN4, POTEE, CCDC172, GTPBP2, VWA5B2, TBX20, RER1, FNIP1, SLK, FRY, INAFM1, NGDN, CIC, ATP1A3, ATP11B, TCTN1, SLC15A5, COPS7B, KIF18B, RSRC1, CEP170B, PHEX, FSIP2, ZNF185, PHLDB1, NACC2, NAPRT, MEGF8, RASSF2, FBXO38, ITIH2, PDGFD, PRKCI, BCR, TIAM1, RIMOC1, SH3PXD2A, CFAP100, UBR5, NOTCH3, MLH1, DOCK5, ELFN2, GRM5, SLC26A7, JCAD, FGFBP3, ANO8

Column: 41598_2017_5960_MOESM5_ESM.xlsx-Supplementary_Table_5-Unnamed_249
Caption: (PKSP) search to identify novel putative substrates of these kinases. The resulting search produced 1234**5**  Supplementary Table 5
Genes (130): NTF4, RASL12, TOPAZ1, GPN1, ENTPD8, LCORL, ZNF90, BCORL1, ISG20, USP33, FREM2, EIF2AK1, STARD9, ANK2, SCN3A, CUL3, IGLON5, KLC4, IVNS1ABP, RFX6, GATD1, FAM78B, ACY3, STIL, CMPK2, C2CD3, RPS6KA1, FREM3, ADRA1D, TIGD6, WDR81, APAF1, SNX21, GAB2, PYM1, NPIPA5, GPR101, MDH1, ERCC5, TAF1D, CLSTN1, COX7C, TRAK2, MYH15, ARHGEF12, ATP7A, BIVM-ERCC5, RNPC3, ERBIN, NPSR1, TOR1AIP1, CABIN1, DGKA, TEX36, TRAK1, CTPS2, ITPKB, IMMT, CRACDL, RPS6KB2, STK31, TPM1, PCDHGA5, TPM3, XYLT1, HDLBP, COQ5, CDH23, GALNT12, ZC3H18, MYO10, HS2ST1, RPS6KB1, NPIPA7, HOXD11, SEZ6, FAT2, AEBP1, MANBA, GPR37, LRRC37A2, ATM, LIG1, PLP1, CFAP43, TREH, NPIPA2, PLEC, SPRYD3, RAB35, CFAP70, MDN1, DENND2D, NPIPA1, NPIPB2, AHCTF1, ZBTB47, RPS6KA4, SLC35G2, CGN, NOP56, PIK3R1, GADD45A, ACOXL, N4BP1, C4BPB, LRRC71, PRUNE2, ANAPC4, WDR75, NEK1, MUC16, ITPR1, DAPP1, VAV3, SHQ1, GAB4, LUZP1, SLC6A5, NPIPA8, AMOT, ADGRV1, CEP170B, UTY, PDE1B, NPIPA3, SLC38A10, DNAH14, ZZEF1, CDRT15L2

Column: 41598_2017_5960_MOESM5_ESM.xlsx-Supplementary_Table_5-Unnamed_251
Caption: (PKSP) search to identify novel putative substrates of these kinases. The resulting search produced 1234**5**  Supplementary Table 5
Genes (21): PARP4, CFAP47, RHO, LAMA3, ZFR, SET, ZIC4, PARP8, USP31, TC2N, TNNT3, ZNF93, SNX18, TEAD1, ASXL2, NCOR1, ABCD4, SRC, DCTN1, NBEA, CASR
